Paper: PMC13706239
Source: Rummagene, which extracts columns of genes from supplementary tables. Genes are given as human symbols even where the study used another organism, and not in the table's order.

Column: v1.xml-Table_1-Target_Reagent
Genes (6): VSIR THY1 KIT MCAM PTPRC CD274
